Paper: PMC12897701
Source: Rummagene, which extracts columns of genes from supplementary tables. Genes are given as human symbols even where the study used another organism, and not in the table's order.

Column: ijms-27-01552.nxml-Table_1-Topoisomerase
Genes (6): TOP3B TOP1 TOP3A TOP1MT TOP2A TOP2B
